Gene lists read by software from the paper's tables and supplementary files (Rummagene). Names were converted to human gene symbols, whatever the organism studied; row order is not kept.

Genes (10): GNAL THAP1 PRKRA SGCE TOR1A ADCY5 KMT2B GNAO1 PANK2 TAF1
Column: Table_1.docx-0-Gene
Caption: We review the evidence for GPi-DBS in individual genetic forms of dystonia (**Supplementary Table 1**)  Click here for additional data file

Genes (8): PANK2 PRKRA GNAL SGCE TOR1A THAP1 KMT2B TAF1
Column: Table_1.docx-0-Traditional_nomenclature
Caption: We review the evidence for GPi-DBS in individual genetic forms of dystonia (**Supplementary Table 1**)  Click here for additional data file

Paper: PMC7820073
